Paper: PMC11323464
Source: Rummagene, which extracts columns of genes from supplementary tables. Genes are given as human symbols even where the study used another organism, and not in the table's order.

Column: 13023_2024_Article_3300.nxml-Table_3-Number_of_patients
Genes (24): HTT, ARSA, SMN1, F8, FMR1, GNPTAB, USH2A, GNE, DMPK, ATXN2, HEXA, FXN, TGM1, GALNS, IFITM5, CAPN3, SMPD1, SPG11, IDS, COL1A1, COL1A2, ATXN1, ATXN3, MT-ATP6

Column: 13023_2024_Article_3300.nxml-Table_3-Gene
Genes (13): GBA1, GJB2, UGT1A1, COL4A5, PCARE, DMD, CFTR, MT-ND4, TYR, HBB, CYP21A2, FGFR3, CCN6

Column: 13023_2024_3300_MOESM1_ESM.xlsx-List_of_genes-Unnamed_0
Genes (15): IDS, HEXA, TYR, MT-ND3, CYP21A2, GJB2, UGT1A1, GBA1, HBB, GALNS, CFTR, FGFR3, AR, HEXB, F9

Column: 13023_2024_3300_MOESM3_ESM.xlsx-Disease_under_NMND-Gene
Genes (93): RORB, AP4B1, MBOAT7, ZMIZ1, CHRNE, NOTCH3, SHANK3, SETD1A, KCNB1, ACTG1, SETD1B, HCN1, AR, AFG3L2, SMC1A, GRIA4, SYNJ1, HUWE1, NSUN2, DMXL2, CAD, LINS1, FBN1, DES, NPRL3, CHD2, MED13L, STXBP1, COL6A3, COL4A1, ADGRG1, VPS16, KAT6A, ZNHIT3, TRIO, ADCY5, SYNE2, WDFY3, LAMA2, TRMT10A, RNASEH2C, VPS13A, THAP1, SPG11, NIPBL, DDHD1, AMPD2, PAFAH1B1, MAST1, PIGG, PSEN1, MED25, DMD, ASPM, CNBP, PIGA, PRKN, KCNQ2, PLA2G6, CACNA1E, EP300, KIF1A, CACNA1S, MYH2, PGAP1, GAN, PCLO, RYR1, NEFH, CDKL5, KMT5B, LMNA, LAMA1, FLNC, C19orf12, RTN4R, SCN1A, SZT2, TOR1A, EIF2B1, GDAP1, ATP1A2, ATM, DEPDC5, CACNA1A, MECP2, AUTS2, GNE, C12orf57, GFAP, SYNE1, ZDHHC9, USP9X

Column: 13023_2024_3300_MOESM4_ESM.xlsx-Sheet1-Gene
Genes (113): HMGCL, JAK1, IFITM5, MT-ND4, LAMA4, ATP7B, TGM1, RPGRIP1, CR2, AAAS, B4GALT7, ALDH4A1, HFE, CIB2, HNF4A, SERPINF1, COL7A1, ACAN, FLNC, PCDH15, UMOD, ALMS1, PLCE1, COL4A5, HGD, LFNG, COL1A1, BBS10, SLC26A4, SLC6A19, UGT1A1, ABCA4, PDE6B, SLC12A1, TYR, ABCD1, G6PD, KRT5, COL11A1, ALDH5A1, ARG1, POP1, ESPN, TP63, L2HGDH, PTH1R, POU1F1, XPA, WAS, POLG, PKD2, TRPS1, CLCN7, PDE6H, MYBPC3, XPC, SLC25A20, GJB2, TNXB, GCDH, CNGB3, USH2A, SERPINH1, NR2E3, PKD1, RPE65, TMC1, DCDC2, OTOF, GPD1, HNRNPA1, LRP5, PTPRQ, EDA, DSG2, USP45, CDH23, NDP, F8, NLRC4, MMAA, DVL1, MTHFR, RPGR, STXBP2, TNNT3, FANCA, ABCB11, ABCC8, TENT5A, CFTR, MT-ATP6, LTBP4, ITGB4, MSTO1, PCARE, CEACAM16, ABCA3, CRB1, NPHP4, COL1A2, LPAR6, COL5A1, SH2D1A, NARS2, HBB, FKBP10, FGFR3, F9, CREBBP, PAH, DYRK1B, FN1

Column: 13023_2024_3300_MOESM7_ESM.xlsx-Additional_file_8-Gene
Genes (253): USP9X, AR, SERPINF1, NARS2, CDKL5, ALMS1, PPP2R2B, RNF213, HMGCL, GCDH, ARG1, CACNA1E, CDH23, IFT80, CRB1, PGAP1, GLB1, SERPINH1, KCNQ2, ALDH4A1, SCYL2, RNASEH2C, ESPN, PDE6H, KCND3, TOR1A, CHD2, HEXA, HNF4A, B4GALT7, CCDC88C, NPRL3, SZT2, USP45, XPC, PTH1R, VPS16, CFTR, DYSF, HCN1, ATXN2, NPHP4, HUWE1, GAN, COL6A3, UMOD, USH2A, ITGB4, PLOD1, SLC12A1, LAMA4, HFE, COL11A1, ZDHHC9, ARSB, MED13L, SYNJ1, SH2D1A, SMC1A, DEPDC5, CLCN7, SMPD1, COL1A1, MYBPC3, MSTO1, FGFR2, WAS, NIPBL, GALNS, RPGR, IDUA, PAH, TRMT10A, SPTBN2, KMT5B, ATXN1, ZMIZ1, FANCA, RTN4R, HEXB, COL4A1, TRPS1, OTUD5, PLA2G6, RPE65, DYNC1H1, TNNT3, XPA, TP63, F8, PLCE1, ATP7B, DCDC2, DMXL2, GALE, FXN, FKBP10, LPAR6, JAK1, FLNC, MECP2, SHANK3, ZNHIT3, DVL1, DYRK1B, AUTS2, ABCA3, KIF1A, GDAP1, ALDH5A1, EDA, PKD1, LRP5, SGCB, GAA, PPT1, GBA1, GFAP, LINS1, SYNE2, GNPTAB, PDE6B, ATM, SGSH, CAPN3, MYH2, TENT5A, GRM1, VPS13B, CRYGD, IFITM5, ABCA4, PRKN, SYNE1, NDP, TGM1, HNRNPA1, ARSA, ADGRG1, POP1, FGFR3, TPP1, CR2, NF2, ATXN3, LAMA1, AFG3L2, RORB, DSG2, AMPD2, TRIP4, AP4B1, ABCB11, TNPO3, THAP1, SLC26A4, KCNC3, PNPT1, GJB2, SLC17A5, NSD1, SCAPER, BBS10, ACTG1, CAD, KAT6A, ACAN, SPG11, SETD1B, NF1, PIGG, DCHS1, CREBBP, DMD, POLG, MBOAT7, MMAA, MED25, TNXB, CIB2, RPGRIP1, HBB, GNE, LTBP4, CNGB3, DMPK, UGT1A1, FUCA1, WDFY3, ARID1A, MAST1, FN1, RYR1, CACNA1A, LFNG, PKD2, NEU1, VPS13A, EP300, NR2E3, STXBP1, MT-ATP6, LAMA2, PIGA, MTHFR, LMNA, G6PD, NOTCH3, OTOF, DES, COL7A1, NPC1, HGD, ABCC8, CHRNE, IDS, KRT5, HTT, ABCD1, GLA, TYR, GALC, GPD1, F9, FMR1, ASPM, GRIA4, DDHD1, SCN1A, MT-ND4, PTPRQ, SLC6A19, SLC25A20, EIF2B1, SETD1A, NEFH, PCDH15, TRIO, FBN1, L2HGDH, NSUN2, AAAS, PAFAH1B1, LIPA, KCNB1, ASPA, COL5A1, NAGLU, C19orf12, TMC1, STXBP2, ADCY5, NLRC4
